Gene lists read by software from the paper's tables and supplementary files (Rummagene). Names were converted to human gene symbols, whatever the organism studied; row order is not kept.

Genes (6): ANGPTL3 ASGR1 CETP LPA MYLIP PCSK9
Column: cells-15-00134.nxml-Table_2-Gene

Paper: PMC12838856
